Paper: PMC4326626
Gene lists read by software from the paper's tables and supplementary files (Rummagene). Names were converted to human gene symbols, whatever the organism studied; row order is not kept.

Column: NIHMS606329-supplement-5.xlsx-Sheet1-Table_S4_Differentially_and_Coordinately_Expressed_Genes_DCEGs_in_schizophrenia_and_bipolar_disorder
Caption: were 885 DCEGs by q<0.1, 213 DCEGs by q<0.05, and 53 DCEGs by q<0.01 (**Supplementary Table S4**)
Genes (850): AASDH, ABCC12, ABHD15, ABHD17B, ABHD5, ACAA1, ACAA2, ACAD10, ACOX3, ACSBG1, ACSS3, ACTR2, ACTR3, ADA, ADCY6, ADH5, ADIPOR2, ADORA2B, ADSS2, AFMID, AGBL4, AGK, AGT, AHCYL1, AIDA, AJAP1, AKTIP, ALDH4A1, ALG10B, ALKBH8, ALPK3, AMER2, AMT, ANK1, ANKRD16, ANKRD37, ANKRD52, AP1AR, AP1S1, AP1S2, AP3B1, AP4M1, APC, APOD, APOE, APPL2, ARAF, AREL1, ARHGAP1, ARHGAP17, ARHGAP19, ARHGAP23, ARHGAP44, ARHGAP45, ARHGEF26, ARID1A, ARID2, ARMCX3, AS3MT, ASNSD1, ATF7, ATMIN, ATPAF1, ATXN7L3B, B4GALT6, BAMBI, BATF3, BBX, BCAR1, BCAR3, BCL11A, BCL2L2, BCO1, BECN1, BEND5, BEND6, BEX1, BIN1, BLOC1S2, BMPR1B, BOK, BRINP3, BTBD10, C10orf90, C1orf198, C1orf21, C20orf203, C22orf39, C2orf68, CAB39, CACNB4, CADM4, CALM1, CALR, CAP2, CAPN10, CARHSP1, CASTOR1, CAT, CBFA2T2, CBLN4, CBR1, CCDC152, CCDC68, CCND2, CD22, CD81, CD82, CD9, CDC42EP1, CDC42EP2, CDHR3, CDK16, CDK18, CDK4, CEP126, CEP15, CEP89, CERS5, CHADL, CHD7, CHDH, CHKA, CHRNA5, CHST10, CHST15, CHST6, CILK1, CIZ1, CLDN11, CLMN, CLN8, CMPK1, CNKSR1, CNN2, CNNM3, CNP, CNPPD1, CNTFR, COG6, COG7, COL12A1, COMT, COPS4, COPS7A, COQ10B, COQ9, COX11, COX7A1, COXFA4, CPLX2, CPT1A, CRB2, CREB5, CRYAB, CRYL1, CS, CSPG5, CSRP1, CTDSP2, CTNNA1, CTNND2, CTNS, CTR9, CTSF, CTSK, CYBRD1, CYCS, CYP26B1, CYRIA, CYRIB, DAG1, DCAF5, DDHD2, DDIT4, DDR1, DENND10, DHODH, DHTKD1, DIO3, DIPK1C, DLAT, DNA2, DNAAF5, DNAI4, DNAJB2, DNAJC27, DNASE2, DNM1L, DOK6, DPF2, DPP9, DPY19L1, DRC11, DSEL, DUSP10, DUSP3, DYNC1I2, DYNC2I2, DYNLT3, ECD, ECI2, EEF1E1, EEIG1, EFHD1, EHD1, EHD2, EID1, EID2, EIF1B, EIF4G2, ELAC1, ELAVL2, ELL, ELOA, ELOC, ELP6, EMC10, EMX2, ENSA, EPHX1, EPS8, ETNPPL, ETS2, F2R, FAAH, FAHD2A, FAM178B, FAM181B, FAM216A, FAM222A, FAM234A, FAM3C, FAM53B, FAXC, FAXDC2, FBXO41, FBXO46, FBXO7, FCSK, FER, FGF13, FGFRL1, FLACC1, FLCN, FLT3, FNDC4, FOXO1, FRAS1, FRMD4B, FRMD8, FRMPD4, FRYL, FSTL4, FUT8, FXN, FZD4, GABRB1, GABRG1, GABRG2, GAD1, GAL3ST1, GALM, GALNT16, GATAD2B, GEMIN8, GFRA1, GHITM, GLMP, GLRB, GLTP, GNA12, GNB1, GNG2, GOLGA3, GORASP1, GP1BA, GPAM, GPM6B, GPR37L1, GPR62, GPRC5B, GPSM2, GRAMD2B, GRHPR, GRIA3, GRIN2C, GRM3, GRSF1, GSN, GSTP1, GTF2E1, GTF2IRD1, H2AJ, H2AX, HADHA, HAPLN2, HAUS5, HEATR4, HECTD3, HEPACAM, HEPH, HEYL, HIBCH, HIF3A, HIP1, HIP1R, HIVEP2, HM13, HMG20B, HMGB2, HMGN1, HMGN3, HNRNPUL2, HPCAL1, HPRT1, HROB, HSPA1L, HSPA2, HTRA1, HYAL2, ICA1, IDH1, IDH3A, IDS, IGSF11, IL17RD, INA, INAVA, INHBB, INPP5B, INPP5F, INSR, IP6K3, IQSEC1, IQSEC3, ISCA1, ISCU, ITGA2, ITPR1, JAGN1, JAKMIP1, JAM3, KAZN, KCNA1, KCNAB1, KCNAB3, KCNC1, KCNC2, KCNIP3, KCNJ2, KCNK2, KCNN3, KCNQ5, KCNS3, KCTD6, KGD4, KIAA1755, KIF13B, KIF19, KIF5A, KIF5C, KIF9, KIFAP3, KLF15, KLRD1, KMT5C, KRABD4, KYAT1, LAMB1, LAMB3, LAYN, LBH, LDB2, LDHD, LDLRAP1, LETM1, LGALS3BP, LGALS8, LIG4, LIMK1, LINS1, LLGL1, LMBR1, LONRF2, LPIN1, LRCH1, LRP5, LRRC1, LRSAM1, LSS, LTBP3, MAG, MAGT1, MAL, MAN1A1, MAOA, MAP1LC3C, MAP2, MAP6D1, MAPK8, MAPK9, MARCKSL1, MARK1, MATR3, MAVS, MBTD1, MDK, MDM4, MEAF6, MEAK7, MED12, MED30, MED31, MED9, METTL21A, MFN2, MGST3, MINDY1, MKKS, MKRN3, MLEC, MLLT11, MMADHC, MMP19, MMP28, MOB3A, MOB3C, MOCS1, MOCS2, MOCS3, MORF4L1, MORF4L2, MPC2, MPST, MRPL2, MRPL33, MRPS2, MRPS35, MSL2, MSS51, MTA2, MTCL2, MTF2, MTUS1, MTX3, MX1, MYBL1, MYO1D, MYO5A, MYO9B, MYORG, MYT1, NAA16, NACAD, NAIF1, NANOG, NAP1L2, NAP1L3, NAP1L5, NAPB, NAPG, NAV1, NBPF11, NDE1, NDFIP1, NDRG1, NDRG2, NDRG3, NDST3, NDUFA5, NDUFAF4, NEK3, NEO1, NEUROD6, NFATC1, NFIA, NIPA1, NIPAL2, NIPSNAP3A, NKIRAS2, NLGN3, NOL12, NPAS3, NPHP3, NQO1, NRBP2, NREP, NRIP3, NRN1, NTRK2, NTRK3, NUAK1, NUP188, NXPH2, OLIG2, OPLAH, OPTN, OSBPL2, OTUD7B, OTULIN, OXR1, P2RX7, PAFAH2, PAH, PAK1, PAK3, PALS1, PANX1, PAPLN, PARD6G, PARP8, PBXIP1, PCBD2, PCIF1, PCNP, PCNX3, PCP4L1, PCSK2, PDK4, PDPK1, PDZD7, PECR, PEDS1, PEX5, PFKFB4, PGPEP1, PHACTR1, PHACTR4, PHF19, PHGDH, PHLDB1, PHLPP1, PI16, PIEZO2, PIK3IP1, PIP4K2A, PIPOX, PKNOX1, PLA2G4A, PLAAT3, PLCG1, PLEKHA7, PLIN1, PLIN3, PLIN5, PLLP, PLOD1, PLPP2, PLPP3, PLTP, PLXNA4, PLXNB3, PMP22, PNMA2, POFUT3, POLR2G, PON2, PPCS, PPIB, PPM1A, PPM1K, PPP1R14C, PPP1R16B, PPP1R1B, PPP1R3C, PPP2R5C, PPP3R1, PRCP, PREB, PREX1, PRIMA1, PRKCE, PRKN, PRKX, PRPF3, PRR18, PSAT1, PSKH1, PSME3, PSRC1, PTPRE, PTPRF, PTTG1IP, PUM3, PVALB, PXDC1, PYCR2, QTMAN, R3HDM1, RAB12, RAB15, RAB2A, RAB3IL1, RAB9A, RAD1, RALB, RALY, RALYL, RAPGEF1, RAPGEF4, RASGRP1, RASSF4, RBM10, RBM38, RBM4, RBM48, RBP1, RDH11, RDX, REST, RFK, RGCC, RGR, RGS17, RGS4, RHOBTB2, RHOG, RIMBP2, RIMKLA, RIMS1, RNF103, RNF11, RNF13, RNF130, RNF144A, RNF157, ROBO3, RPE, RPRD1A, RRP15, SART3, SBK1, SBNO1, SCAND3, SCD5, SCN1A, SCN1B, SDHAF4, SEH1L, SELENBP1, SELENON, SELENOO, SEMA6A, SEPHS1, SERTAD2, SFR1, SGK2, SGTA, SH3BP1, SHROOM4, SIDT2, SIGMAR1, SIMC1, SKP1, SLAIN1, SLC12A9, SLC14A1, SLC16A9, SLC22A5, SLC25A1, SLC25A14, SLC25A20, SLC25A48, SLC27A1, SLC2A4RG, SLC31A2, SLC35B2, SLC35D1, SLC35E4, SLC35F6, SLC38A1, SLC38A10, SLC44A2, SLC45A3, SLC45A4, SLC46A1, SLC48A1, SLC4A10, SLC7A10, SLC9A9, SLITRK2, SMAD4, SMAP2, SMARCD2, SMC3, SMC4, SMIM24, SMIM43, SMO, SMOC1, SMYD4, SNAP25, SNX10, SNX12, SNX14, SNX18, SORCS2, SOX10, SOX8, SPCS3, SPDYE8, SPON1, SPTSSB, SRPX, SS18, STAMBPL1, STAT2, STAU2, STK38, STS, STYX, SUCLA2, SUFU, SUMO3, SUOX, SURF4, SYNGR2, SYNJ1, SYT1, SYT12, SYT2, SYTL2, SYTL5, TAF9, TALDO1, TBC1D9, TBCB, TBL1X, TBR1, TCERG1, TCF12, TEFM, TENM4, TERF1, TESK2, TEX261, TFEB, TGFA, THBS4, THEM6, THEMIS, TJAP1, TMCO6, TMEM100, TMEM125, TMEM161A, TMEM229A, TMEM245, TMEM98, TMPRSS5, TMT1A, TNFSF4, TNRC6C, TOB2, TP53BP2, TPCN1, TPD52, TPP1, TPRN, TRAF4, TRAPPC2, TRAPPC6B, TRIM37, TRNAU1AP, TRPC3, TRPV1, TSC22D4, TSHZ1, TSPAN11, TSPAN15, TTC23, TTF1, TTR, TTYH1, TTYH2, TULP3, TUT1, TUT4, TXNDC12, TXNIP, TYW5, UACA, UBE2Q1, UBE2V2, UBLCP1, UGP2, UNC80, UPF1, USP12, USP30, USP42, USP54, VANGL2, VDAC1, VIP, VSNL1, VSTM2A, VWA1, WBP1L, WDR1, WFDC1, WFS1, WHRN, WIF1, WIPI1, WRNIP1, WSB2, WWC1, XTBD1, YIF1A, YJU2B, YWHAG, ZBTB20, ZBTB43, ZBTB48, ZC3H6, ZC3HAV1, ZDBF2, ZFAND1, ZFAND3, ZFHX4, ZFYVE21, ZHX2, ZMAT4, ZMYM5, ZNF160, ZNF227, ZNF25, ZNF266, ZNF274, ZNF286A, ZNF292, ZNF34, ZNF350, ZNF385D, ZNF394, ZNF395, ZNF527, ZNF546, ZNF574, ZNF578, ZNF665, ZNF70, ZNF775, ZNF805, ZNF814, ZNRF3, ZSCAN29, ZSCAN9

Column: nihms-606329.pdf-2-DCEG
Genes (22): AKTIP, AS3MT, CNNM3, CYRIB, DDR1, FNDC4, LBH, LSS, MAN1A1, MATR3, MRPL33, NTRK3, OTUD7B, PPM1A, PRPF3, SLC12A9, SLC35F6, SLC44A2, SUFU, TGFA, WBP1L, ZNF34

Column: nihms-606329.pdf-4-Replication_Dataset
Genes (8): ACTG2, FPGT, MCEE, NDUFV3, PSPH, RAC2, SLC11A1, SOS2

Column: NIHMS606329-supplement-2.xlsx-Sheet1-Table_S1_Genes_differentially_expressed_in_schizophrenia_SCZ_and_bipolar_disorder_BPD
Caption: respectively, by controlling false discovery rate using the Benjamini-Hochberg procedure18 (q value ≤ 0.1) (**Supplementary Table S1**)
Genes (99): ADIPOR2, AFMID, AIDA, AMER2, ARHGAP19, ARHGAP45, ATF7, BBX, BEST1, BEX1, BICDL1, C2orf68, CBFA2T2, CBR1, CCDC152, CHDH, CLMN, CNNM3, COXFA4, CRCP, CREB5, DBX2, DHTKD1, DNAAF5, DYNLT3, ENSA, ETS2, FAM161A, FAM216A, FAM53B, FDPS, FER, FGF13, FLCN, FRYL, GEMIN8, GNAS, GPM6B, GPRC5B, GTF2E1, HIP1, ICA1, IDH1, IGSF11, JAGN1, KAZN, KCNAB3, KCNJ2, KLHDC3, LDHD, LIMK1, LRRC1, MED12, MLF2, MOB3A, MTA2, MTUS1, MYORG, NAP1L5, NAV1, NDRG1, NEO1, NKIRAS2, PCDH9, PDK4, PFKFB4, PIP4K2A, PMP22, PRR18, PTPDC1, RALB, RDX, RNF103, RNF144A, SCD5, SEMA6A, SH3BP1, SLC22A5, SLC48A1, SORCS2, SOX10, SPDYE8, SUMO3, SYTL2, TAGLN3, TAT, TCERG1, TMT1A, TNFAIP2, TNRC6C, TOB2, TRPV1, TSPAN14, TTYH2, UBE2Q1, VWA1, YIPF4, ZNF527, ZNF546

Column: NIHMS606329-supplement-2.xlsx-Sheet1-Unnamed_4
Caption: respectively, by controlling false discovery rate using the Benjamini-Hochberg procedure18 (q value ≤ 0.1) (**Supplementary Table S1**)
Genes (149): ACAA1, ACTR3, ADCY6, AGBL4, AKAP6, AKAP8L, ALKBH8, ALPK3, AP1S2, AP4M1, ARHGAP1, ARMCX3, ATAD1, ATAD3A, ATAT1, AZI2, B4GALT6, BCAR1, BMAL2, C1orf21, CA12, CAPZA2, CASTOR1, CBFA2T2, CCDC68, CDC42EP2, CEP15, CHST10, CIZ1, CNPPD1, COG6, COL12A1, COQ9, CPSF6, CYB5R1, CYCS, DDO, DIO3, DNAJC18, DNTTIP1, DUSP10, DYNLT3, EGR3, EIF3F, EIF4G2, ENO1, EPHA5, EPHX1, EVA1B, FAM217B, FAM234A, FBXO46, FEM1A, FER, FGF13, FZD9, GMFB, GNB1, GPATCH1, GPSM2, GRHPR, GRM3, GSAP, GSN, GSTP1, GTF2IRD1, H2AJ, HDAC9, HMGB2, IDH1, IFT81, IGSF11, ISCA1, ITPR1, JHY, KCNA1, KGD4, KIF5C, KLHL14, LBH, LETM1, MAP2, MBTD1, MED9, MICA, MORF4L1, MTA2, MTX3, MYO5A, NAP1L5, NDUFAF4, NF1, NIPSNAP3A, NRG2, NXPH2, OSBPL5, OXR1, PAH, PAK3, PARP8, PCBD2, PGLS, PLA2G4A, POLR2G, POLR2H, PPIB, PPP1R16B, PRKACB, PRKCSH, RBP1, RFK, RIMKLA, RIMS1, RNF11, RPE, RPRD1A, RXFP1, SART3, SDHAF4, SEH1L, SELENOO, SLC38A1, SMIM12, SMIM43, STAU2, SYNJ1, SYTL5, TBCB, TESK2, THEM6, TMEM161A, TPCN1, TRNAU1AP, TRPV1, UBE2V1, UNC80, VXN, WAC, WDR1, WDR41, WFS1, WIPI1, WSB2, ZBTB48, ZMAT4, ZNF286A, ZNF443, ZNF746, ZSCAN9
